Paper: PMC9727298
Source: Rummagene, which extracts columns of genes from supplementary tables. Genes are given as human symbols even where the study used another organism, and not in the table's order.

Column: fpls-13-950992.pdf-1-Genotype
Genes (7): BAG6, C6orf47, CLIC1, GPANK1, MSH5, PRB3, WHR1
